Paper: PMC11460632
Source: Rummagene, which extracts columns of genes from supplementary tables. Genes are given as human symbols even where the study used another organism, and not in the table's order.

Column: mmc1.pdf-4-Unnamed_1
Genes (6): C3, C4A, C5, C2, C6, CA3
